Paper: PMC3831060
Source: Rummagene, which extracts columns of genes from supplementary tables. Genes are given as human symbols even where the study used another organism, and not in the table's order.

Column: v1.xml-Table_I-GENE
Genes (5): SLC18A2 SLC6A3 DRD3 COMT DBH
